Paper: PMC13807944
Gene lists read by software from the paper's tables and supplementary files (Rummagene). Names were converted to human gene symbols, whatever the organism studied; row order is not kept.

Column: v1.xml-Table_1-Unnamed_0
Genes (11): HDAC1, HDAC10, HDAC11, HDAC2, HDAC3, HDAC4, HDAC5, HDAC6, HDAC7, HDAC8, HDAC9

Column: v1.xml-Table_2-Gene
Genes (10): CASP8, CASZ1, CCNG2, CD9, CLU, GAPDH, GRHL1, NEDD4, PHOX2B, RPLP0
